Paper: PMC11455910 (part 1 of 4)
Gene lists read by software from the paper's tables and supplementary files (Rummagene). Names were converted to human gene symbols, whatever the organism studied; row order is not kept.

Column: 18_2024_5418_MOESM1_ESM.xlsx-Table_S2-Table_S2_DEGs_identified_in_PC3_cells_with_METTL3-KD
Genes (60): AGTR1 ANXA10 AREG C1orf116 C3 CALB1 CCNA1 COX7C CXCL5 CYP1B1 DHRS9 DMBT1 DPP4 EPHA3 EPHB6 FA2H FAM81A FBP1 FBXL16 FEZ1 FUOM HS3ST1 IL20RA IL37 IQANK1 LAD1 LCK MBNL3 MMP3 MUC2 MUC5AC MUC5B MXRA8 NID2 NOX5 NPR3 NTSR1 ONECUT3 PECAM1 PIK3AP1 PTGES PTGS2 RNF43 RRAGD S100A2 S100P SCEL SEMA4D SEMA6A SH2D2A STS TBC1D30 TFF1 TFF2 TMEM158 TMEM238 TNS4 UCP2 UQCC5 ZFPM2

Column: 18_2024_5418_MOESM1_ESM.xlsx-Table_S2-Unnamed_2
Genes (105): ABCA13 ABI3BP ACKR3 AK5 AKAP5 ANOS1 AR BCL7B BMF BOC BRSK1 C1R C1S CCDC50 CCDC80 CEMIP2 CLCN6 CLDN14 CNTNAP3 COL3A1 COL5A1 CPEB4 DENND11 DENND2C DIO3 EDEM3 EFNB3 EHD3 ELL2 ENPP1 ENTPD7 ESM1 FABP4 FBXL7 GABRA3 GABRQ GBP1 GBP4 GBX2 GXYLT1 HEG1 HEPHL1 HIPK3 IGFBP3 IGFBP5 IL13RA1 IL1RAP IL6 ITGA7 JPH2 KDR KLHL29 KLHL8 LIF LRRC38 LTBP2 MAPK8IP1 MEF2C MEGF6 METTL3 MFGE8 MID1IP1 MRC2 MTMR9 MYL9 NBPF12 NPTXR NRK NUDT11 PANX2 PCDHGB2 PLXNA2 PLXND1 PTHLH RASA2 RIMKLB RIMS3 RNF180 RRBP1 SDC3 SERPINE1 SFXN5 SHISA3 SHOC2 SIRPB2 SLC16A9 SPOCK1 STARD9 STC1 STX3 SYNE2 TCF7L1 TCN1 TGFBI TMEM54 TMPRSS2 TNRC6C TRPV4 VASH1 WDR72 WIPF1 WNT9A ZNF699 ZNF704 ZNF81

Column: 18_2024_5418_MOESM1_ESM.xlsx-Table_S3-Table_S3_METTL3-binding_genes_identified_by_RIP-seq_fold_change_2
Genes (1196): AACS AARS1 AARS2 ABCA2 ABCA3 ABCA7 ABCB6 ABCC10 ABCC5 ABCF3 ABHD16B ABHD17A ABL1 ABR ACACA ACACB ACAD10 ACAD8 ACAD9 ACADVL ACAP3 ACLY ACOT11 ACOT2 ADAMTS13 ADAR ADCY1 ADCY6 ADGRE5 ADGRL1 ADGRV1 AFDN AFG2A AGAP1 AGAP3 AHNAK AHNAK2 AKAP13 AKAP17A AKNA AKT2 AMOT ANAPC1 ANAPC2 ANKDD1A ANKFY1 ANKHD1 ANKHD1-EIF4EBP3 ANKMY1 ANKRD11 ANKRD36 ANKRD36C ANKS1A ANKS3 ANKS6 ANKZF1 ANXA6 AP1B1 AP1G2 AP2A2 AP3D1 APBA2 APBB3 APEH APLP1 ARAP1 ARFGAP1 ARFGAP2 ARFRP1 ARHGAP26 ARHGAP35 ARHGAP39 ARHGEF1 ARHGEF10 ARHGEF10L ARHGEF11 ARHGEF16 ARHGEF17 ARHGEF18 ARHGEF2 ARHGEF4 ARHGEF5 ARID1A ARID3A ARL17A ARSG ARVCF ASAP1 ASL ASMTL ATAD2 ATAD3A ATAD3B ATG2A ATG2B ATG9A ATN1 ATP11A ATP13A1 ATP2C2 ATXN2L ATXN7L3 AXIN1 B3GALT6 B4GALNT1 B4GALNT4 BAG3 BAG6 BAHCC1 BAIAP2L2 BAZ1B BAZ2A BAZ2B BBS1 BBS9 BCAS3 BCAT2 BCL3 BCL9L BCOR BCORL1 BCR BDH1 BDP1 BIN3 BLTP2 BMPR1A BMS1 BOD1L1 BOP1 BORCS6 BPTF BRAT1 BRD1 BRD10 BRD4 BRD9 BRF1 BRPF3 BSDC1 C19orf44 C1R C2CD3 C3 C6orf132 CABIN1 CACNA1H CACNB1 CACTIN CAD CADPS CALCOCO1 CAMK1D CAMK2B CAMSAP1 CAMSAP3 CAMTA2 CAPN1 CAPN15 CAPN3 CAPN5 CAPS CARD10 CARD14 CARNS1 CARS1 CASKIN1 CASZ1 CBLC CBS CBX2 CBX4 CBX6 CC2D1A CC2D1B CCAR2 CCDC134 CCDC136 CCDC144A CCDC191 CCDC40 CCDC57 CCDC78 CCDC88C CCDC9 CCDC9B CCHCR1 CCNL2 CDAN1 CDC42BPB CDC42BPG CDH24 CDK11A CDK11B CDK3 CDK5RAP2 CDK5RAP3 CECR2 CELSR1 CELSR2 CELSR3 CEP128 CEP131 CEP164 CEP170B CEP250 CEP72 CEP95 CFAP44 CFAP53 CGN CGNL1 CHAF1A CHCHD6 CHD2 CHD3 CHD6 CHD7 CHD8 CHD9 CHERP CHPF2 CHST14 CHTF18 CIAO3 CIC CIDEB CIT CLASRP CLCN7 CLDN15 CLIP1 CLK2 CLUH CLYBL CNOT12 CNTRL CNTROB COA1 COL12A1 COL18A1 COL1A1 COL4A5 COL5A2 COL6A1 COL6A2 COL7A1 CPLX1 CPNE7 CPSF1 CPT1B CRACD CRACR2B CRAMP1 CREBBP CROCC CRTC1 CSMD1 CTBP1 CTDP1 CTPS1 CTPS2 CTU2 CUL9 CUX1 CYFIP2 DBNL DCST1 DCTN1 DDX11 DDX54 DEF6 DENND1A DENND2B DENND4B DEPDC5 DGCR8 DGKQ DHX16 DHX30 DHX33 DHX34 DHX37 DHX38 DHX8 DIDO1 DIP2B DIP2C DLG5 DMPK DMWD DNAH1 DNAH14 DNAH2 DNHD1 DNM2 DNMT1 DNMT3A DOCK1 DOCK4 DOCK6 DOCK9 DOT1L DPP3 DPYSL5 DRC4 DSP DTNB DTX2 DUS1L DUS3L DUSP8 DVL1 DXO DYNC1H1 DYNC2I1 E4F1 ECPAS EDC4 EFL1 EGLN2 EHBP1L1 EHD1 EHMT1 EHMT2 EIF3B EIF4G1 ELL EME2 EML3 ENGASE EP300 EP400 EPG5 EPHA1 EPHB4 EPHX2 EPN1 EPN3 EPPK1 EPS15L1 EPS8L2 ERC1 ESPL1 ESYT1 EVC EVI5L EVPL EXOC7 F12 FAAP100 FAM171A1 FAM193A FAM193B FANCA FANCG FASN FAT1 FBF1 FBH1 FBRS FBRSL1 FBXO10 FCGBP FGFR1 FGFR3 FGGY FHIP2B FHOD1 FLCN FLII FLNA FLNB FLYWCH1 FN1 FN3K FNBP4 FNIP2 FRAS1 FRMPD2 FSTL1 FXR2 FYCO1 FZR1 G6PD GAA GAK GAPVD1 GAS2L1 GAS6 GBA2 GBF1 GCC1 GCN1 GEMIN4 GGA3 GGT1 GIGYF1 GIGYF2 GIT1 GJD3 GLB1L2 GLE1 GNA11 GNL1 GNL3L GOLGA1 GOLGA2 GOLGA3 GOLGA6L9 GOLGA8A GOLGA8B GON4L GPRASP1 GPT2 GRAMD4 GREB1 GREB1L GRIN1 GRIPAP1 GRK1 GRK2 GRN GRTP1 GRWD1 GSDMB GSE1 GSS GTF3C1 GYS1 GZF1 H6PD HACL2 HADH HARS2 HAUS5 HDAC10 HDAC4 HECTD3 HECTD4 HEG1 HELB HELZ2 HERC1 HERC2 HGS HIP1 HIP1R HK1 HK2 HLA-DMB HMBS HNRNPUL2 HOOK2 HPS6 HS6ST1 HSF4 HTT HUWE1 HYI HYOU1 IDH3B IDUA IFT122 IFT140 IFT172 IFT38 IGF2 IGF2R IGSF9 IL18BP IL4R ILF3 IMPDH1 INCENP INF2 INPPL1 INSR INTS1 INTS11 INTS3 INVS IPO4 IQCE IQCN IQGAP3 IRAK4 IRF2BPL ITPKB ITPR3 ITSN1 JAG2 JAKMIP1 JAKMIP3 JARID2 JMJD7-PLA2G4B JUP KAT2A KAT6A KATNIP KCNAB2 KDM2A KDM2B KDM3B KDM4A KDM4B KDM5C KDM6B KHSRP KIAA0513 KIAA1671 KIF13B KIF14 KIF15 KIF1A KIF1B KIF1C KIF7 KIFC2 KLC2 KLC4 KLHDC4 KMT2A KMT2B KMT2C KMT2D KNTC1 KRI1 KRTAP5-1 LAMA3 LAMA5 LAMB2 LARP1 LARP4B LDLR LENG8 LETM1 LGALS3BP LIG1 LIMK1 LLGL1 LLGL2 LMLN LMNA LMNB2 LMTK3 LONP1 LOXL3 LPIN1 LPIN3 LRCH1 LRCH4 LRP1 LRRC37A2 LRRC45 LRSAM1 LSG1 LTBP2 LZTS2 MACF1 MACROD2 MACROH2A2 MAD1L1 MADD MAFG MAGI3 MAML1 MAN2A2 MAN2B1 MAN2B2 MAN2C1 MAP1A MAP1B MAP2K7 MAP3K10 MAP3K11 MAP3K9 MAP4 MAPK12 MAPK8IP2 MAPK8IP3 MAPKAPK2 MAPT MARK2 MAST2 MAST3 MAST4 MATCAP1 MC1R MCM2 MCM3AP MCM5 MCM6 MDC1 MDN1 MED12 MED15 MED16 MED22 MED25 METTL16 MGRN1 MIB2 MICAL2 MICAL3 MICALL1 MICALL2 MINK1 MKI67 MLLT6 MLXIP MLYCD MNMIP1 MORC2 MORN1 MOV10 MPP3 MPRIP MROH1 MRPL38 MRTFA MSL1 MSTO1 MTA1 MTCL1 MTCL2 MTHFR MTMR3 MTOR MUC20 MUC6 MYBBP1A MYCBP2 MYH10 MYH11 MYH14 MYH6 MYH7 MYH9 MYO10 MYO15B MYO18A MYO1C MYO5B MYO5C MYO9B NAA40 NAALAD2 NADSYN1 NAIP NASP NAT10 NAT9 NBEA NBEAL2 NBPF12 NBPF14 NBPF15 NBPF20 NBPF26 NCDN NCKIPSD NCOR1 NCOR2 NCS1 NDUFV1 NEB NEDD9 NELFA NEURL4 NFIC NFKB1 NFKB2 NFKBIL1 NFRKB NHSL1 NINL NISCH NKD1 NOC4L NOM1 NOMO2 NOP53 NOTCH1 NOTCH2 NOTCH3 NPAS2 NPIPB3 NPIPB4 NPIPB5 NR2F6 NRF1 NSMF NUMA1 NUMBL NUP188 NUP210 NUP214 NVL NWD1 OBSCN OCRL ODF2 OGDH OGFOD3 OPHN1 OPLAH OSBPL5 OTUD3 OVOL2 P2RX5 P4HTM PABPC1L PACS2 PACSIN2 PACSIN3 PAK4 PARD3 PARD3B PARP14 PCDH1 PCDHGA12 PCDHGA2 PCDHGA3 PCDHGA4 PCDHGA6 PCDHGB6 PCGF3 PCNT PCNX3 PDE4DIP PDE9A PDLIM7 PDPK1 PDXK PDZRN3 PER1 PER3 PFAS PFKFB4 PFKL PGGHG PHF2 PHKA2 PHLDB3 PHRF1 PI4KA PI4KB PIEZO1 PIK3C2B PIK3CD PIK3R2 PILRB PITPNM1 PKD1 PKM PKN1 PKNOX1 PKP3 PLA2G4B PLBD2 PLCB3 PLCG1 PLEC PLEKHA7 PLEKHD1 PLEKHG3 PLEKHG5 PLEKHH1 PLEKHH3 PLEKHM2 PLIN3 PLK3 PLOD3 PLXNA3 PLXNB1 PLXNB2 PLXNB3 PML PNKP PNPLA6 POLA1 POLE POLR2A POLR3A POLRMT POM121C POP1 PPAN PPAN-P2RY11 PPARD PPFIA1 PPFIA3 PPFIA4 PPFIBP2 PPIP5K1 PPM1H PPP1R12B PPP1R12C PPP1R13B PPP1R16A PPP1R26 PPP1R9B PPP6R1 PPP6R2 PRDM15 PRKCZ PRKDC PRKRIP1 PRMT2 PRMT2IP PRMT7 PRPF40B PRPF6 PRPF8 PRR12 PRR14L PRR36 PRRC2A PRRC2B PSD4 PTGFRN PTK2B PTK7 PTPN23 PTPRF PTPRM PTPRS PTPRU PUM1 PWWP2B PXDN PXK QRICH2 QTRT1 R3HDM2 RAB11FIP1 RAB11FIP3 RAB11FIP4 RAB15 RAB20 RAB40C RABEP2 RABEPK RABGAP1 RABL6 RAD52 RAD54L2 RAI1 RANBP10 RAP1GAP2 RAPGEF1 RAPGEF6 RASA3 RBM19 RBM33 RECQL4 RELN RERE REV3L REXO1 RFX2 RHBDF2 RHOT2 RHPN1 RILPL1 RNF123 RNF157 RNF213 RNF215 RNF31 RNF40 RNH1 ROCK2 ROR1 RPAP1 RPGR RPS6KA2 RPS6KA4 RPTOR RRBP1 RREB1 RRP12 RTEL1 RTN1 RTN4RL1 RUBCN RUFY1 RUSC2 RXRA RYR2 SACK1H SAFB SAFB2 SAMD1 SAP130 SART1 SASH1 SBF1 SBK1 SBNO2 SCAF1 SCN8A SCRIB SEC16A SEMA4B SEMA4D SENP3 SETBP1 SETD1A SETD1B SETD2 SETD5 SF3A1 SF3A2 SF3B3 SFI1 SFSWAP SGSH SGSM2 SGSM3 SH2D4A SH3BP2 SH3GLB2 SH3PXD2B SHANK2 SHANK3 SHB SHKBP1 SHROOM2 SIGIRR SIK3 SIMC1 SIN3B SIPA1L2 SIPA1L3 SIRT7 SKI SLC12A7 SLC19A1 SLC22A23 SLC25A25 SLC25A29 SLC25A42 SLC26A1 SLC26A6 SLC2A11 SLC35E2B SLC38A10 SLC43A2 SLC4A2 SLC75A1 SLC9A5 SLX4 SMAD7 SMARCA4 SMARCC2 SMCR8 SMG1 SMG5 SMG6 SMTN SNAPC4 SND1 SNRNP200 SNRNP70 SNX12 SNX29 SOCS7 SPAG5 SPATA2L SPEN SPG7 SPHK2 SPPL2B SPSB3 SPTAN1 SPTBN2 SPTBN5 SRCAP SRCIN1 SRRM2 SRRT SSBP4 STAT2 STAT5B STK10 STK11 STK36 STK40 STRIP1 STRIP2 STRN4 STX4 SUGP2 SULF2 SUN2 SUPT5H SUPT6H SURF6 SVIL SYMPK SYNE2 SYNM SYT7 SZT2 TACC2 TACC3 TAF1 TAF1C TAF4 TANC1 TAOK2 TBC1D1 TBC1D10B TBC1D16 TBC1D9B TBCD TBKBP1 TCF25 TCHH TCHP TCOF1 TEC TECPR1 TEF TENM1 TET3 TFPT THBS3 THOP1 TICRR TIMM23B TJP2 TJP3 TLE3 TLN1 TMC6 TMCO6 TMEM115 TMEM132A TMEM175 TMEM179 TMEM63A TMEM94 TMPPE TNK1 TNK2 TNNT2 TNRC18 TNRC6C TOM1L2 TONSL TOP1MT TOP3B TP53I13 TPCN1 TPM2 TPR TPRN TRABD TRAF4 TRAK1 TRAPPC9 TRERF1 TRIM25 TRIM28 TRIM32 TRIM35 TRIM4 TRIM56 TRIM66 TRIO TRIOBP TRPC4AP TRPM4 TRRAP TSC1 TSC2 TSNARE1 TSPYL2 TTC12 TTC6 TTLL12 TTLL4 TTN TUB TUBGCP6 TUT1 TYK2 TYSND1 TYW1 UAP1L1 UBE2O UBE4B UBN1 UBR4 UBTF UCKL1 UHRF1 ULK1 UNC13B UNC45A UPF1 UPF2 USP11 USP19 USP35 USP36 USP40 UTRN UVSSA VAC14 VARS1 VAV2 VDR VPS13B VPS13D VPS26B VPS51 VPS53 VPS8 VPS9D1 VTI1A VWA8 WASHC2C WDFY3 WDR18 WDR46 WDR62 WDR81 WDR90 WNK2 WRN WWC1 WWP2 XPC XPO6 XRCC3 YJU2B YLPM1 ZBTB16 ZBTB40 ZBTB45 ZBTB48 ZBTB7A ZC3H4 ZC3H7B ZDHHC11 ZDHHC14 ZFAND3 ZFHX2 ZFHX3 ZFP36L1 ZFTRAF1 ZFYVE26 ZFYVE27 ZGPAT ZIC2 ZIM2 ZKSCAN2 ZMIZ1 ZNF133 ZNF142 ZNF160 ZNF177 ZNF236 ZNF276 ZNF282 ZNF316 ZNF333 ZNF334 ZNF335 ZNF343 ZNF35 ZNF407 ZNF497 ZNF512B ZNF587 ZNF592 ZNF598 ZNF609 ZNF618 ZNF646 ZNF687 ZNF692 ZNF7 ZNF710 ZNF717 ZNF75A ZNF777 ZNF8 ZNF827 ZNFX1 ZSWIM8 ZZEF1

Column: 18_2024_5418_MOESM1_ESM.xlsx-Table_S3-Unnamed_2
Genes (2293): AAK1 AARS1 ABCA1 ABCA2 ABCA3 ABCB8 ABCC1 ABCC10 ABCC5 ABCD1 ABCF1 ABCF2 ABHD16B ABHD2 ABHD8 ABI3BP ABL1 ABLIM3 ABR ABTB2 ACACA ACACB ACADS ACADVL ACAP3 ACBD4 ACLY ACO2 ACP7 ACSF2 ACSF3 ACTN1 ACTN4 ADAM12 ADAM19 ADAMTS15 ADAMTS17 ADAMTSL3 ADAR ADCK2 ADCY3 ADCY6 ADCY7 ADCY9 ADD1 ADGRA3 ADGRE5 ADGRL1 ADPRS ADRA1D AFAP1 AFAP1L1 AFDN AFF1 AFF2 AFG3L2 AGAP1 AGO2 AGRN AHDC1 AHNAK AHNAK2 AIF1L AKAP1 AKAP12 AKAP13 AKAP17A AKAP8 AKNA AKT1 AKT2 ALDH18A1 ALKBH5 ALMS1 ALPK3 ALS2CL AMBRA1 AMER1 AMIGO3 AMMECR1L AMN AMOTL1 AMOTL2 AMPD2 AMPD3 AMZ1 ANK1 ANK2 ANKFY1 ANKHD1 ANKHD1-EIF4EBP3 ANKIB1 ANKLE2 ANKMY1 ANKRD11 ANKRD16 ANKRD17 ANKRD18B ANKRD23 ANKRD27 ANKRD33B ANKRD52 ANKRD6 ANKS1A ANKS6 ANKZF1 ANLN ANO1 ANO9 ANPEP ANXA6 AP1B1 AP1M1 AP2A1 AP3B1 AP3D1 AP5B1 APBA2 APBB1 APBB2 APEH APEX2 APLN APLP1 APLP2 APOBEC3A APOBEC3B APP ARAP1 ARAP3 ARFGAP1 ARFGEF2 ARFGEF3 ARFIP2 ARHGAP1 ARHGAP17 ARHGAP21 ARHGAP23 ARHGAP26 ARHGAP27 ARHGAP28 ARHGAP29 ARHGAP30 ARHGAP31 ARHGAP32 ARHGAP35 ARHGAP39 ARHGAP45 ARHGEF1 ARHGEF10 ARHGEF11 ARHGEF12 ARHGEF16 ARHGEF18 ARHGEF2 ARHGEF28 ARHGEF4 ARHGEF40 ARHGEF5 ARHGEF7 ARID1A ARID1B ARID2 ARID3A ARID5B ARRB1 ARRDC1 ARRDC2 ASAP1 ASAP2 ASAP3 ASCC2 ASCL5 ASL ASXL1 ATAD3A ATAD3B ATF6B ATG16L1 ATIC ATN1 ATP11A ATP13A1 ATP13A2 ATP1A1 ATP2A2 ATP2B4 ATP2C2 ATP6V0E2 ATP7B ATP8B1 ATP8B2 ATP9A ATXN2L ATXN7L3 AXIN1 AXIN2 AXL B3GALT6 B3GNT7 B3GNT9 B4GALNT4 BACH2 BAG6 BAHCC1 BAHD1 BAP1 BAZ1A BAZ1B BAZ2A BCAR1 BCAR3 BCKDK BCL6 BCL9 BCL9L BCOR BCORL1 BCR BEND7 BICC1 BICD2 BICDL1 BLTP2 BMP1 BMP2K BMPR2 BMS1 BOP1 BORCS6 BPTF BRD1 BRD10 BRD3 BRD4 BRD9 BRF1 BRINP2 BRME1 BRPF1 BRPF3 BSN BTBD2 BTBD9 BTN2A1 BUB1B C12orf43 C19orf44 C19orf47 C1QTNF1 C1R C1orf116 C1orf226 C21orf58 C22orf39 C2CD2 C2CD2L C2CD3 C3 C6orf132 CA12 CABIN1 CABLES1 CABLES2 CACHD1 CACNA1H CACNA1S CACTIN CAD CAMK1D CAMK2B CAMK2G CAMKK1 CAMSAP1 CAMSAP2 CAMTA2 CAND2 CANT1 CAPN1 CAPN10 CAPN15 CAPN2 CAPN5 CARD10 CARD14 CARM1 CARS1 CASC3 CASKIN1 CASKIN2 CASTOR2 CASZ1 CBX4 CBX6 CBX7 CBX8 CC2D1A CC2D2A CCAR2 CCDC102A CCDC136 CCDC149 CCDC157 CCDC22 CCDC57 CCDC80 CCDC85B CCDC88C CCHCR1 CCNF CCNJL CD81 CDAN1 CDC25A CDC42BPB CDC42BPG CDC50B CDCP1 CDH1 CDH11 CDH3 CDHR2 CDK12 CDK13 CDK16 CDK19 CDK5RAP2 CDKL5 CDR2 CDR2L CDT1 CDYL CELSR1 CELSR2 CEMIP2 CENPB CEP104 CEP164 CEP170 CEP170B CEP250 CEP350 CEP68 CEP72 CEP85 CERK CES2 CFAP119 CFAP157 CGN CGNL1 CHADL CHAF1A CHD3 CHD4 CHD6 CHD7 CHD8 CHERP CHPF CHPF2 CHRM3 CHRNG CHST10 CHST11 CHST2 CHST3 CHSY1 CHSY3 CIC CIMAP1B CIT CIZ1 CKAP4 CKAP5 CLASP1 CLCN7 CLDN3 CLEC16A CLIP2 CLN6 CLPB CLPTM1 CLSTN1 CLTCL1 CLUH CMIP CMTR1 CNNM1 CNNM3 CNNM4 CNOT1 CNOT12 CNOT3 CNP CNST CNTROB COBL COL12A1 COL18A1 COL4A1 COL4A2 COL4A6 COL5A1 COL5A2 COL6A1 COL6A2 COL6A3 COL9A2 COPA COPG1 COQ8A CORO1B CPS1 CPSF1 CPT1A CPTP CRACD CRAMP1 CREB3L1 CREB3L4 CREBBP CRELD2 CRMP1 CROCC CRTC1 CSF1 CSGALNACT1 CSK CSNK1D CSNK1G2 CSTF2 CTDP1 CTIF CTNND1 CTR9 CTRL CTSD CTTN CTU2 CUL1 CUL9 CUX1 CXCR5 CYB5R1 CYFIP1 CYFIP2 CYP27A1 CYTH3 CYTH4 DAB2IP DACT3 DAG1 DAGLA DAPK3 DAXX DBN1 DCAF1 DCAF11 DCAF4 DCTN1 DDB1 DDHD1 DDN DDR1 DDX10 DDX23 DDX24 DDX54 DENND1A DENND2A DENND2B DENND4B DENND5A DGCR8 DGKD DGKZ DHCR24 DHCR7 DHRS4L2 DHX16 DHX32 DHX34 DHX37 DHX38 DHX8 DIAPH1 DICER1 DIDO1 DIP2C DIRAS1 DISP1 DIXDC1 DLC1 DLG5 DLX1 DMPK DMTN DMWD DNAAF19 DNAH1 DNAJC5 DNASE1 DNASE2 DNHD1 DNM1 DNM2 DNMBP DNMT1 DNMT3A DOCK1 DOCK10 DOCK4 DOCK5 DOCK6 DOCK7 DOCK8 DOCK9 DOLK DOP1B DOT1L DPP9 DPYSL3 DROSHA DSP DST DTNA DTX2 DTX4 DUS1L DUS3L DUSP16 DUSP5 DUSP7 DVL1 DYNC1H1 DYRK1A DYRK3 DYSF ECE1 EDC4 EEF1A2 EEF2 EEF2K EEFSEC EFNB1 EFNB2 EFR3B EFTUD2 EGF EHBP1L1 EHD1 EHD3 EHMT1 EHMT2 EIF2AK4 EIF2B5 EIF3A EIF3B EIF3C EIF3CL EIF4EBP3 EIF4G1 EIF4G3 ELAC2 ELAPOR2 ELF4 ELFN2 ELL ELMO2 ELOA ELP1 EML1 EML3 EMSY ENG ENGASE ENOX1 ENOX2 EP300 EP400 EPAS1 EPB41L1 EPB41L3 EPHA1 EPHA2 EPHB2 EPHB3 EPHB4 EPHB6 EPN1 EPN3 EPPK1 EPS8L2 ERBB3 ERC1 ERCC3 ESPL1 ESYT1 ETV6 EVC EVC2 EVI5L EVPL EXD2 EXOC4 EXOC7 EXOC8 EXPH5 EXT2 EXTL3 EZR FADS2 FAM110A FAM117A FAM120A FAM131B FAM131C FAM13A FAM167A FAM171A1 FAM171A2 FAM193A FAM20C FAM222A FAM234A FAM43A FAM53B FANCA FARP1 FASN FAT1 FBH1 FBLN1 FBN1 FBN2 FBRS FBRSL1 FBXL14 FBXL19 FBXO31 FBXO46 FEM1A FEN1 FER1L6 FERMT1 FGD1 FGFR1 FGFR4 FHIP1A FHIP2B FHOD3 FICD FJX1 FKBP15 FKRP FLCN FLII FLNA FLNB FLNC FLYWCH1 FMN1 FMN2 FMNL1 FMNL2 FMNL3 FN1 FNBP1 FOSB FOSL2 FOXD1 FOXD2 FOXJ2 FOXK1 FOXK2 FOXL1 FOXP4 FPGS FRAS1 FRAT1 FRAT2 FRMD4A FRMD8 FRYL FSCN1 FTSJ3 FURIN FUZ FXR2 FYCO1 FYN FZD8 FZR1 G6PD GAA GAB2 GABBR2 GAK GALNT10 GALNT12 GALNT2 GANAB GAPDHS GAPVD1 GAS2L1 GATA2 GATA6 GATAD2A GATB GBF1 GBX2 GCC1 GCN1 GEMIN4 GEMIN5 GFPT2 GGA1 GGA3 GIGYF1 GIGYF2 GIPC1 GIT1 GIT2 GJB3 GJD4 GLE1 GLG1 GLI2 GLI3 GLI4 GLIS2 GMEB2 GMIP GNA11 GNA12 GNAZ GNPTAB GOLGA1 GOLGA2 GOLGA3 GOLIM4 GON4L GPAT4 GPATCH3 GPATCH8 GPBP1 GPC1 GPER1 GPR153 GPR161 GPR37L1 GPR78 GPRASP1 GPRC5B GPRIN1 GRAMD1A GRAMD1B GRAMD4 GRB10 GRIN1 GRIPAP1 GRK2 GRN GSE1 GSN GTF2F1 GTF2I GTF2IRD1 GTF3C1 GTPBP1 GTSE1 GUCD1 GYS1 HACL2 HAS3 HASPIN HBEGF HCFC1 HDAC10 HDAC4 HDAC5 HDAC7 HDHD5 HDLBP HECTD1 HECTD3 HECTD4 HEG1 HELZ2 HERC1 HERC2 HES2 HGH1 HGS HID1 HIP1 HIP1R HIPK2 HIRA HIVEP1 HIVEP2 HIVEP3 HK1 HK2 HLX HMGXB3 HMGXB4 HNRNPM HNRNPUL1 HOOK2 HOXA5 HOXA6 HOXB4 HOXC8 HPS4 HPS6 HR HRNR HS6ST1 HSD17B1 HSF1 HSP90AA1 HSP90AB1 HSPA1A HSPA1B HSPA2 HSPA6 HSPBP1 HSPG2 HTT HUWE1 HYOU1 ICE1 ICOSLG IFFO2 IFNLR1 IFT140 IFT172 IGF1R IGF2R IGFBP5 IGHMBP2 IGSF8 IKBKB IKBKG IL17D IL18BP IL27RA IL4I1 IL4R ILF3 IMPDH1 INCENP INF2 INHBB INO80 INPP4A INPP5E INPPL1 INSR INSYN2B INTS1 INTS11 INTS3 IPO13 IPO4 IPO8 IQCE IQGAP1 IQGAP3 IQSEC1 IQSEC2 IRAK1 IRAK2 IRF1 IRF2BP1 IRF2BP2 IRF2BPL IRS1 IRS2 ITGA3 ITGA5 ITGA7 ITGB2 ITGB4 ITGB5 ITPKA ITPKB ITPKC ITPR1 ITPR3 ITPRID2 ITSN1 ITSN2 JADE2 JAG1 JAG2 JAK1 JAKMIP3 JARID2 JCAD JPH2 JRK JUN JUNB JUP KANK1 KANK2 KAT6A KAT6B KAT7 KATNB1 KATNIP KCNC3 KCND1 KCNK6 KCNV1 KDM2A KDM2B KDM3A KDM3B KDM4A KDM4B KDM5A KDM5C KDM6B KDR KEAP1 KHSRP KIAA0319L KIAA0513 KIAA0753 KIAA0930 KIAA1217 KIAA1549 KIAA1549L KIAA1671 KIAA2013 KIF13A KIF13B KIF16B KIF18A KIF18B KIF1B KIF1C KIF20A KIF21B KIF22 KIF24 KIF2C KIF3B KIF3C KIF4A KIF4B KIF5C KIF7 KIFAP3 KIFC3 KIRREL1 KLC1 KLC2 KLC4 KLF13 KLF16 KLHDC4 KLHDC8B KLHL18 KLHL21 KLHL26 KLHL36 KMT2A KMT2B KMT2C KMT2D KMT2E KMT5A KPNB1 KRI1 KRT19 KRT75 KRT80 KRT83 KSR1 KSR2 L1CAM L3MBTL2 LAD1 LAMA3 LAMA4 LAMA5 LAMB1 LAMB2 LAMB3 LAMC1 LAMC2 LARP1 LARS1 LAS1L LASP1 LATS2 LDHD LDLR LDLRAD2 LEMD2 LETM1 LGMN LHX2 LIF LIG1 LIMCH1 LIMD1 LIME1 LIMK1 LLGL1 LMAN2L LMF1 LMLN LMNA LMNB2 LMO7 LMTK2 LMTK3 LONP1 LONRF3 LOXL2 LPCAT1 LPIN1 LPIN2 LRFN3 LRFN4 LRIG1 LRP1 LRP10 LRP5 LRP8 LRPAP1 LRRC14 LRRC24 LRRC27 LRRC3 LRRC37A3 LRRC45 LRRC47 LRRC8A LRRK1 LRSAM1 LSM14B LSS LTBP1 LTBP2 LUZP1 LZTS2 MACF1 MAD1L1 MADD MAEA MAF1 MAFK MAGED1 MAGEE1 MAGI1 MAML1 MAML2 MAML3 MAMLD1 MAN2B1 MAN2B2 MAN2C1 MANEAL MAP1A MAP1B MAP3K11 MAP3K3 MAP3K4 MAP3K6 MAP3K9 MAP4 MAP4K2 MAP4K4 MAP6D1 MAP7D1 MAPK12 MAPK8IP1 MAPK8IP3 MAPKAPK2 MARK2 MARK4 MARVELD1 MARVELD3 MAST2 MAST3 MAST4 MATN2 MBD3 MBD5 MBOAT7 MBTPS1 MC1R MCAM MCC MCM10 MCM2 MCM3 MCM3AP MCM5 MCM6 MCM7 MCRIP2 MDC1 MDN1 MED12 MED13 MED13L MED15 MED16 MED26 MEF2D MEGF6 MEGF8 MEN1 METRN METTL13 MEX3B MFN2 MFRP MGAT4B MGAT5 MGRN1 MIB2 MICAL2 MICAL3 MICALL1 MICALL2 MIDEAS MINDY4 MINK1 MKI67 MKNK2 MKS1 MLLT1 MLLT6 MLPH MLXIP MLYCD MMP14 MMP17 MMRN2 MNMIP1 MNT MOGS MON1B MORC2 MORC4 MOV10 MPRIP MRC2 MRTFA MRTFB MSN MTA1 MTA2 MTCL1 MTCL2 MTF1 MTHFD1L MTMR3 MTMR4 MTOR MTSS2 MTUS1 MUC16 MUC2 MUC22 MUC3A MUC5AC MUC5B MUC6 MUCL3 MVB12B MVP MX1 MXRA8 MYBBP1A MYBL2 MYC MYCBP2 MYH10 MYH14 MYH15 MYH16 MYH7B MYH9 MYLK MYO10 MYO18A MYO1C MYO1D MYO1E MYO5A MYO5B MYO5C MYO6 MYO9A MYO9B MYOF MYORG MYPN MYRF NACAD NACC1 NACC2 NADSYN1 NAGPA NAGS NAT10 NAV1 NAV2 NAV3 NBEAL2 NBPF1 NBPF10 NBPF12 NBPF14 NBPF15 NBPF19 NBPF26 NBPF3 NBPF8 NBPF9 NCAPD2 NCAPD3 NCAPH2 NCDN NCK2 NCKAP5 NCKAP5L NCKIPSD NCLN NCOA2 NCOA6 NCOR1 NCOR2 NDOR1 NDRG4 NDST1 NECTIN1 NEDD4L NEFL NELFB NEO1 NES NEURL4 NF2 NFAT5 NFATC2 NFE2L1 NFIC NFIX NFKB1 NFKBIB NFRKB NGEF NHERF1 NHS NHSL3 NIBAN1 NIBAN2 NID2 NIN NINL NLGN1 NLGN3 NMT1 NOC2L NOD1 NOL4L NOM1 NOMO1 NOMO2 NOMO3 NOP14 NOS1 NOS1AP NOTCH1 NOTCH2 NPAS2 NPIPA5 NPIPB11 NPIPB3 NPIPB4 NPIPB5 NPLOC4 NPR2 NR2F6 NRBP2 NRDC NRF1 NRG2 NRL NRP1 NRP2 NSD1 NSD2 NSUN2 NTSR1 NUAK1 NUCB1 NUCLEOLIN NUDCD3 NUDT17 NUDT18 NUMA1 NUMBL NUP188 NUP205 NUP210 NUP214 NUP62 NUP98 OBSCN OBSL1 ODF2 OGDH OGFOD2 OGFR OLFML2A OLFML2B OPA3 OPHN1 ORAI2 OS9 OSBP OSBPL10 OSBPL5 OSCAR OTUD4 OTUD5 OTX1 P3H1 P4HA2 P4HB P4HTM PACS1 PACS2 PACSIN1 PACSIN2 PACSIN3 PAFAH2 PAK1 PAK4 PALD1 PANX2 PAQR4 PARD3 PARD3B PARP1 PARP10 PARP14 PARP4 PATJ PATZ1 PAXIP1 PBRM1 PCDH1 PCDH10 PCDHB8 PCIF1 PCLO PCM1 PCNT PCNX2 PCNX3 PDCD11 PDE3A PDE4A PDE4DIP PDPK1 PDPR PDXK PDZD2 PEAK1 PEG10 PEG3 PELI3 PELP1 PER1 PER2 PER3 PES1 PEX5 PEX6 PFAS PFKFB3 PFKFB4 PFKL PFKM PFKP PGAP6 PGBD4 PGGHG PHF1 PHF12 PHF13 PHF2 PHF20 PHF8 PHKA1 PHKA2 PHLDB1 PHLDB2 PHLPP1 PHLPP2 PHRF1 PI4KA PI4KB PIEZO1 PIEZO2 PIGG PIGQ PIK3C2B PIK3CD PIK3R2 PIKFYVE PILRB PIM1 PIP4K2B PIP4K2C PIP5K1C PITPNM2 PITPNM3 PITRM1 PITX1 PKD1 PKD2 PKM PKMYT1 PKN1 PKP1 PKP2 PKP3 PKP4 PLA2G15 PLBD2 PLCB1 PLCB3 PLCD1 PLCD3 PLCE1 PLCG1 PLCH1 PLD2 PLEC PLEKHA6 PLEKHA7 PLEKHG2 PLEKHG3 PLEKHG5 PLEKHG6 PLEKHM1 PLEKHM2 PLOD1 PLOD3 PLXNA1 PLXNA2 PLXNA3 PLXNA4 PLXNB1 PLXNB2 PLXNB3 PLXND1 PMPCA PNPLA6 PODXL PODXL2 POFUT2 POGK POLA1 POLA2 POLE POLG POLR1A POLR2A POLR3A POLR3E POLRMT POM121 POM121C POMGNT1 POMGNT2 POP1 POR POU2F2 PPARA PPARGC1B PPFIA1 PPFIA3 PPFIA4 PPFIBP1 PPIL2 PPIP5K1 PPL PPM1F PPM1G PPM1H PPP1R10 PPP1R13B PPP1R13L PPP1R26 PPP1R37 PPP1R3D PPP1R9A PPP1R9B PPP2R5D PPP4R3A PPP6R1 PPP6R2 PPP6R3 PPRC1 PRADC1 PRAG1 PRC1 PRDM10 PRDM11 PRDM15 PRDM2 PREX1 PREX2 PRICKLE1 PRKCA PRKCD PRKCE PRKCH PRKCSH PRKD2 PRMT2IP PRMT7 PROM2 PRPF6 PRPF8 PRR12 PRR14L PRRC2A PRRC2B PRRC2C PSAP PSD3 PSD4 PSMD2 PTBP1 PTGES2 PTGFRN PTK2 PTK2B PTK7 PTPN14 PTPN21 PTPN23 PTPN3 PTPRA PTPRF PTPRH PTPRJ PTPRK PTPRM PTPRS PTPRU PTRH1 PUM1 PVRIG PXDN PXN PYGB QRICH1 QSOX1 QTGAL R3HDM2 RAB11FIP1 RAB11FIP3 RAB11FIP5 RAB15 RAB17 RAB20 RAB35 RAB3B RAB42 RABGAP1 RABL6 RAD54L2 RAI1 RALBP1 RALGAPA2 RALGDS RANBP10 RANGAP1 RAP1GAP2 RAPGEF1 RAPGEF2 RAPGEF6 RARA RASA3 RASAL2 RASSF5 RAVER1 RBBP6 RBM10 RBM14 RBM15 RBM15B RBM19 RBM20 RBM33 RBM42 RBM47 RCC1L REEP4 RELN RELT REPIN1 REPS1 RERE RETREG2 REXO1 RFC1 RFTN1 RGL1 RGS12 RHBDF2 RHOBTB2 RHPN1 RIN3 RIPK4 RIPOR1 RNF10 RNF111 RNF123 RNF126 RNF157 RNF187 RNF19B RNF20 RNF207 RNF213 RNF216 RNF31 RNF40 RNPEPL1 ROBO1 ROR1 RPH3AL RPP25 RPRD2 RPS6KA1 RPS6KA2 RPS6KA4 RPTOR RRBP1 RREB1 RRP12 RRP1B RRP9 RTEL1 RTF1 RTKN RTL10 RTL8B RTN2 RUBCN RUFY1 RUSC2 RXRA S1PR2 S1PR3 SACK1H SAFB SAFB2 SALL2 SAMD1 SAMD4A SAMD4B SAP130 SAPCD2 SARM1 SART1 SART3 SASH1 SATB1 SBF1 SBF2 SBK1 SBNO2 SCAF1 SCAF4 SCAP SCARA3 SCARA5 SCARB1 SCMH1 SCN8A SCNN1B SCRIB SCUBE3 SCYL1 SDC3 SEC16A SEC24B SEC24C SEC24D SEC61A1 SELENON SELENOO SELPLG SEMA3F SEMA4B SEMA4D SEMA4F SEMA4G SERPINE1 SERPINH1 SERTAD1 SETBP1 SETD1A SETD1B SETD2 SETD5 SEZ6L2 SF3A1 SF3B2 SF3B3 SFMBT1 SFMBT2 SFPQ SFSWAP SFT2D3 SGSH SGSM2 SGSM3 SH2D4A SH2D5 SH3BP4 SH3BP5L SH3KBP1 SH3PXD2A SH3PXD2B SH3RF3 SHANK2 SHB SHC3 SHISAL1 SHMT2 SHPK SHROOM2 SHROOM3 SIDT1 SIK2 SIK3 SIM2 SIMC1 SIN3A SIN3B SIPA1 SIPA1L1 SIPA1L2 SIPA1L3 SIRPA SKI SKIC2 SLC12A4 SLC12A7 SLC12A8 SLC16A13 SLC16A3 SLC19A1 SLC22A23 SLC23A2 SLC24A1 SLC25A23 SLC25A25 SLC25A29 SLC27A4 SLC29A2 SLC30A4-AS1 SLC35A4 SLC35C1 SLC35E4 SLC38A10 SLC38A12 SLC43A2 SLC45A1 SLC45A4 SLC4A11 SLC4A2 SLC6A8 SLC7A1 SLC7A5 SLC8B1 SLC9A1 SLCO4A1 SLIT2 SLX4 SMAD3 SMAD6 SMARCA1 SMARCA2 SMARCA4 SMARCAL1 SMARCC1 SMARCC2 SMC1A SMCR8 SMG1 SMG5 SMG6 SMG7 SMIM1 SMIM10L2A SMIM24 SMO SMTN SMURF1 SNAPC4 SND1 SNPH SNRNP200 SNX18 SNX21 SNX25 SNX29 SNX30 SNX33 SOCS7 SOX12 SOX21 SOX4 SOX9 SP140L SP2 SPAG5 SPAG9 SPATA13 SPATA20 SPATA7 SPECC1L SPEN SPG7 SPRED3 SPTAN1 SPTB SPTBN1 SPTBN2 SPTLC2 SQSTM1 SRC SRCAP SREBF1 SREBF2 SRF SRGAP1 SRGAP2 SRGAP2B SRPK3 SRPRA SRRM1 SRRM2 SRRT SSH1 SSH2 SSRP1 ST14 ST6GAL1 ST6GALNAC4 ST6GALNAC6 STAG3 STARD13 STARD3 STARD8 STARD9 STEAP3 STIL STIM1 STK10 STK11 STK11IP STK25 STMN3 STRN4 STXBP1 SUFU SUGP1 SUGP2 SULF2 SUN2 SUPT16H SUPT5H SUPT6H SURF6 SUV39H1 SVIL SWAP70 SYDE1 SYMPK SYNE1 SYNE2 SYNE3 SYNJ2 SYNM SYNPO SYNRG SYT7 SYT9 TACC1 TACC2 TACC3 TACSTD2 TADA2B TAF1 TAF3 TAF4 TANC1 TANC2 TANGO6 TAOK2 TAOK3 TAP1 TATDN2 TBC1D1 TBC1D10B TBC1D13 TBC1D14 TBC1D16 TBC1D17 TBC1D2 TBC1D22B TBC1D24 TBC1D2B TBC1D4 TBC1D8 TBC1D9 TBC1D9B TBCD TBKBP1 TBL1X TBL3 TBX2 TCF20 TCF25 TCF3 TCOF1 TECPR1 TECPR2 TEDC1 TELO2 TENM3 TENM4 TENT4A TERF2 TET3 TEX2 TFAP2A TFIP11 TGFB1 TGFBI TGFBRAP1 TGM2 THAP4 THBS1 THBS3 THEM6 THEMIS2 THOC5 THOC6 THOP1 THRA THSD4 THSD7A TIAM1 TICAM1 TICRR TIGD1 TIGD5 TIMELESS TIPE1 TJP1 TJP2 TKFC TKT TLE1 TLE3 TLL1 TLN1 TLN2 TLNRD1 TM9SF4 TMC4 TMC5 TMC6 TMCC2 TMCO4 TMEM129 TMEM131L TMEM151B TMEM160 TMEM161A TMEM184A TMEM184B TMEM200C TMEM201 TMEM259 TMEM44 TMEM63B TMEM94 TMPRSS2 TNC TNFAIP2 TNFAIP3 TNIK TNIP1 TNK2 TNPO2 TNRC18 TNRC6A TNRC6B TNRC6C TNS3 TNXB TOP1 TOP2A TOP3A TOR1B TOR4A TP53BP1 TP53BP2 TPBG TPCN1 TPCN2 TPGS1 TPPP TPRG1L TPST1 TPX2 TRABD2B TRAF7 TRAK1 TRANK1 TRAP1 TRAPPC10 TRAPPC12 TRAPPC9 TRERF1 TRIM11 TRIM17 TRIM25 TRIM26 TRIM28 TRIM35 TRIM39 TRIM39-RPP21 TRIM47 TRIM56 TRIM58 TRIM8 TRIO TRIOBP TRMT44 TRMU TRPC4AP TRPM2 TRRAP TSC1 TSC2 TSHZ1 TSNARE1 TSPOAP1 TSPYL2 TSSC4 TST TTC22 TTC28 TTC3 TTF2 TTLL11 TTLL12 TTLL5 TTN TUBB4B TUBGCP2 TUBGCP6 TULP4 TXLNA TXNDC11 TYK2 TYRO3 UBA1 UBAP2L UBE2O UBE2Q1 UBE3B UBE4B UBN1 UBQLN4 UBR4 UBTD1 UBTF UBXN6 UCK1 UGGT1 UHRF1 ULK1 UNC13B UNC13D UNC45A UNKL UPF1 UPF2 UPK2 URB1 URGCP USF3 USP11 USP13 USP19 USP2 USP22 USP32 USP36 USP4 USP40 USP42 USP5 USP54 USP8 UTP20 UTRN UVSSA VAC14 VANGL1 VARS1 VARS2 VASN VAT1 VAV2 VCAN VCL VCP VGLL4 VPS11 VPS13D VPS18 VPS26B VPS33B VPS37B VPS39 VPS51 VPS53 VWA8 WASF2 WASHC2C WBP1L WDFY3 WDR1 WDR33 WDR46 WDR5 WDR59 WDR6 WDR62 WDR91 WFS1 WHRN WIZ WNK1 WNK4 WRNIP1 WSCD1 WT1 WWC1 WWC2 WWC3 WWP2 XAB2 XPC XPO5 XPO6 XRCC1 XRCC3 XRRA1 XYLT2 YEATS2 YLPM1 YTHDF1 ZACN ZBED1 ZBED4 ZBTB17 ZBTB22 ZBTB38 ZBTB39 ZBTB4 ZBTB40 ZBTB46 ZBTB47 ZBTB48 ZBTB7B ZBTB7C ZC3H18 ZC3H3 ZC3H4 ZC3H7B ZCCHC14 ZCCHC2 ZDHHC14 ZDHHC5 ZDHHC7 ZER1 ZFAT ZFHX2 ZFHX3 ZFHX4 ZFP41 ZFP64 ZFPM2 ZFTA ZFTRAF1 ZFYVE1 ZFYVE26 ZFYVE27 ZFYVE9 ZHX2 ZHX3 ZIM2 ZKSCAN2 ZMIZ1 ZMIZ2 ZMYM4 ZMYND8 ZNF106 ZNF107 ZNF142 ZNF185 ZNF212 ZNF213 ZNF236 ZNF276 ZNF282 ZNF316 ZNF317 ZNF318 ZNF324 ZNF324B ZNF335 ZNF362 ZNF407 ZNF446 ZNF462 ZNF469 ZNF473 ZNF490 ZNF496 ZNF503 ZNF512B ZNF516 ZNF517 ZNF526 ZNF532 ZNF574 ZNF592 ZNF598 ZNF609 ZNF618 ZNF628 ZNF629 ZNF646 ZNF653 ZNF668 ZNF672 ZNF70 ZNF710 ZNF746 ZNF75A ZNF768 ZNF777 ZNF778 ZNF792 ZNF827 ZNF865 ZNFX1 ZNRF1 ZSWIM1 ZSWIM4 ZSWIM5 ZSWIM8 ZSWIM9 ZZEF1
